Source: Rummagene, which extracts columns of genes from supplementary tables. Genes are given as human symbols even where the study used another organism, and not in the table's order.

Genes (73): ATP5F1A ATP5F1B ATP5F1C ATP5F1D ATP5IF1 ATP5MC1 ATP5PB ATP5PD ATP5PO COX4I1 COX5A COX5B COX6A2 COX6C COX7A1 COX7A2L COX7C CTRB2 CYC1 HADHB KRT1 KRT10 MGST3 MT-ATP6 MT-CO1 MT-CO2 MT-ND1 MT-ND3 MT-ND4 MYH7 NDUFA10 NDUFA11 NDUFA12 NDUFA13 NDUFA2 NDUFA3 NDUFA5 NDUFA6 NDUFA7 NDUFA9 NDUFAB1 NDUFB10 NDUFB11 NDUFB2 NDUFB3 NDUFB4 NDUFB5 NDUFB6 NDUFB7 NDUFB8 NDUFB9 NDUFC2 NDUFS1 NDUFS2 NDUFS3 NDUFS4 NDUFS5 NDUFS6 NDUFS7 NDUFS8 NDUFV1 NDUFV2 NDUFV3 NNT PHB1 PHB2 PRDX3 SLC25A4 UQCR10 UQCRB UQCRC1 UQCRC2 UQCRQ
Column: 41467_2019_13766_MOESM4_ESM.xlsx-Supplementary_Table_1-Unnamed_5
Caption: b Blue-native PAGE and immunoblot analysis of porcine heart mitochondria solubilized with digitonin (sample **1**)  Supplementary Data 1

Paper: PMC6925261
